Paper: PMC8729140
Source: Rummagene, which extracts columns of genes from supplementary tables. Genes are given as human symbols even where the study used another organism, and not in the table's order.

Column: 13046_2021_2223_MOESM3_ESM.docx-0-Target_gene
Caption: were synthesized by Bioneer (Daejeon, South Korea), and their sequences are shown in Table **S1**  Additional file 3. Sequences for siRNA and RT-PCR primers
Genes (9): ACLY, CD36, FADS1, FADS2, FASN, GAPDH, LDLR, SCD, SREBF1
